Paper: PMC12788883
Source: Rummagene, which extracts columns of genes from supplementary tables. Genes are given as human symbols even where the study used another organism, and not in the table's order.

Column: NIHMS2129375-supplement-supplementary_dataset_1.xls-DOWN-GeneID
Genes (91): GNG4, SNAPC1, PCBP2, CIART, LSM12, RTL8A, NRTN, PABPC1, TOMM5, ANKRD35, NGFR, RELB, NT5DC2, TREML1, IGFBP4, RAB5IF, WDR83, ZNF324B, MST1, CHST13, SCIN, PEX10, RPLP0, SLC25A10, C12orf75, FTL, HOXA5, CDK2AP1, COL5A3, UPF3A, ARPC5L, PTGES3L, SELENOH, DRC12, THBS3, GPATCH3, SRSF2, OTOG, CAMK2N1, GABARAP, ENOX1, AMOT, POMK, NICOL1, CCNI, NEIL1, DAP, TMSB15B, DES, MTCL1, ZNF697, RPS20, PLAGL1, TLR4, JAZF1, SOX15, MTSS2, BSN, ZNF268, POLR2J, MRPL41, ZNF630, KGD4, PSMG3, TET2, C15orf40, TAF11, ZNF106, DHRS3, RAP1B, RNF152, RPLP1, RAB37, ODC1, EDNRB, UBE2F, FAAP20, BHLHE41, JAG2, SLC9A4, KDR, TMEM107, SMIM11, NFAT5, CAMK2N2, RUNX2, PER2, UBL3, TUBB2B, AGRN, KLF8

Column: NIHMS2129375-supplement-supplementary_dataset_1.xls-DOWN-gene_name
Genes (94): SOX15, ZNF106, RAB5IF, SCIN, ZNF630, PSMG3, DES, ODC1, SLC25A10, SMIM11, TMSB15B, KDR, MST1, RNF152, NEIL1, RELB, C12orf75, RPLP0, LSM12, SELENOH, NRTN, ZNF324B, CAMK2N1, UPF3A, TXNIP, WDR83, POMK, TMEM107, ZNF268, BSN, BHLHE41, TAF11, PLAGL1, POLR2J, RPS20, H4C4, MTCL1, DRC12, CDK2AP1, HOXA5, H3C8, THBS3, RPLP1, UBE2F, PCBP2, PER2, CHST13, SLC9A4, ZNF697, OTOG, FTL, FAAP20, MRPL41, PEX10, TUBB2B, NGFR, DHRS3, IGFBP4, RAB37, TREML1, GABARAP, KLF8, AGRN, CCNI, RAP1B, JAG2, NT5DC2, TOMM5, DAP, RTL8A, TET2, GPATCH3, ENOX1, GNG4, ARPC5L, CIART, KGD4, MTSS2, SNAPC1, NFAT5, EDNRB, PABPC1, TLR4, AMOT, JAZF1, C15orf40, NICOL1, COL5A3, UBL3, PTGES3L, ANKRD35, RUNX2, CAMK2N2, SRSF2
